Paper: PMC4256903
Gene lists read by software from the paper's tables and supplementary files (Rummagene). Names were converted to human gene symbols, whatever the organism studied; row order is not kept.

Column: 13073_2014_97_MOESM3_ESM.xls-Sheet1-Unnamed_0
Genes (96): ABCB1, ACHE, ADAM10, ALOX15, AOC3, APCS, APH1B, APOC1, APOE, APP, BACE1, BAG2, BAX, BCHE, BCL2, BDNF, BLVRA, C4A, CA2, CACNA1C, CASP3, CASP6, CCK, CD36, CDK5, CFTR, CHAT, CREB1, CTNND2, CTSB, CXCL10, CXCL8, CYCS, DKK3, EIF2S1, EIF4E, ENO1, ENO2, ESR1, GAL, GLO1, GPHN, GRIN2A, GRK2, GRM1, HFE, HMOX1, HP, HSD17B4, HSPG2, HTR1A, ICAM1, IDE, IL10, IL18BP, IL1B, IL6, LCN2, MAOB, MAPT, MIF, MME, MTNR1A, NEFL, NFATC2, NFATC4, NGF, NGFR, NTRK1, NTS, PIN1, PPID, PRKCG, PRNP, PRX, PTGS1, PTGS2, RAB5A, RAB6A, S100B, SERPINA3, SERPINF1, SIRT1, SLC17A7, SLC30A1, SLC30A4, SLC30A6, SLC6A4, SOD1, SYP, TAC1, TGFB1, TNF, TNFSF10, TP53, ZC3H12A

Column: 13073_2014_97_MOESM1_ESM.xls-1-Unnamed_0
Genes (101): A2M, ACE, ACHE, ADD3, ADORA2A, ALOX15, APCS, APOE, APP, BACE1, BAX, BDNF, BLVRA, CA2, CASP6, CCL2, CD36, CDK5, CHAT, CLU, CREB1, CSF1, CST3, CTNND2, CTSB, CXCL10, CYP46A1, DKK3, DLG4, DNMBP, ENO1, ENO2, GAL, GLUL, GRIN2A, GRK2, GRK5, GRM1, GSK3B, GSTM3, HDAC1, HDAC4, HFE, HP, HSD17B4, HTR1A, HTR1F, IDE, IL18, IL6, KCNA4, KCNB1, KCND2, KLC1, KRT28, LRP8, MAPK1, MAPT, MIF, MTHFR, NCAM1, NEFL, NFATC2, NGF, NGFR, NOS2, NTRK1, PIN1, PLA2G6, PPARG, PPP1R3A, PRNP, PRX, PSEN1, PTGS2, RAB6A, RELN, S100B, SCARB1, SERPINA3, SERPINF1, SLC18A3, SLC30A1, SLC30A4, SLC30A6, SLC6A4, SMUG1, SNCA, SOD1, SORL1, SORT1, SST, TCP1, TNFRSF1A, TTR, TUBA1B, TXN, UBE2I, UTP11, YY1, ZC3H12A

Column: 13073_2014_97_MOESM2_ESM.xls-Sheet1-Moderate; 13073_2014_97_MOESM2_ESM.xls-Sheet2-Unnamed_0
Genes (60): ACHE, ALOX15, APCS, APOC1, APOE, APP, BACE1, BAX, BCHE, BDNF, BLVRA, CA2, CASP6, CD36, CDK5, CFH, CLU, CREB1, CST3, CXCL10, CXCL8, CYCS, ENO1, GAL, GLO1, GRIN2A, GRK2, GRM1, GSK3B, GSTM3, HFE, HMOX1, HP, HTR1F, IL10, IL1B, IL6, LCN2, MAPT, MIF, NFATC2, NGF, NTRK1, PIN1, POMC, PRX, PTGDS, PTGS1, PTGS2, RAB5A, RAB6A, S100B, SERPINA3, SLC30A1, SLC30A4, SLC30A6, SOD1, TGFB1, TNF, TP53
